Paper: PMC7721308
Source: Rummagene, which extracts columns of genes from supplementary tables. Genes are given as human symbols even where the study used another organism, and not in the table's order.

Column: ott-13-12427.nxml--Gene_Symbol
Caption: target have been conducted, some of which have been selected and are presented in **Table 1**  Expression, Influence, Related MicroRNA, Clinical/Preclinical Trials of Ion Transporters in Thyroid CancerSLC5A5SLC2A1SLC16A1SLC16A3SLC16A2SLC1A5SLC7A5
Genes (7): SLC16A1, SLC16A2, SLC16A3, SLC1A5, SLC2A1, SLC5A5, SLC7A5
